Gene lists read by software from the paper's tables and supplementary files (Rummagene). Names were converted to human gene symbols, whatever the organism studied; row order is not kept.

Genes (1647): HLF, RETN, TMEM63A, ZIK1, MNS1, DUSP10, SPNS2, PEAK1, AMIGO1, ADARB2, HOXB5, MXRA7, RUMY4, HSPBAP1, DNASE1L3, OSTF1, CD300C, MIF4GD, CEP55, ME3, TUBB, MAD2L1, PPP1R16B, PLAGL1, GP6, DLL1, CASP10, TRIM58, ZEB1, DEPDC1, DNMT3A, PCOLCE, TLR4, NOTCH1, RDH13, MYBPH, IL10RA, KBTBD11, TSPAN16, TGIF2, IL1B, FCGR2A, SLC9A7, HMGN2, WT1, ANKS6, PRSS12, FCGRT, BPI, IL22RA2, MYCL, MYO1B, CEACAM4, HKDC1, GRK3, EMILIN1, OSCAR, SERPINE2, CPXM1, TBC1D9, IL27RA, BCL11B, IDO2, TRIM38, KCNK5, OLR1, E2F7, C1R, MDGA2, PSRC1, ECHDC1, AHSP, ALDH3A2, SLC41A1, CAT, ORAI1, TLR10, SRPX2, SPDL1, OLFML2A, KPNA5, STX1A, TRAF5, IRF4, RNH1, LRR1, PLEKHG5, DLGAP5, MYO5C, SSBP2, MYL4, TMOD3, PHTF1, ENDOD1, RFC3, SNAI1, BIVM, ZNF541, CEP63, RUMY2, MAN1C1, DOCK10, FBXO44, SLTM, ANK3, B3GALNT1, SLC23A1, EMP1, RXFP1, PALD1, TMPRSS11D, SLC5A10, CDA, ADGRG6, ZAP70, GLA, LYZ, SLFN14, HLA-DQB2, HSPA6, ARAP2, NCF2, TLR5, CLMB, IGSF6, UCMA, FCN1, GPAT3, SPINK8, SPOCK2, RRAGC, ZNF134, LAMP5, ULK3, GDF3, RAB15, AJM1, MS4A3, PID1, MIS18BP1, TUBA1C, LCT, NAPSA, ZNF578, FOXN3, SLC15A3, CLIP1, ITM2C, CLIC2, ZNF827, PADI3, DEPP1, BMAL1, BAZ2B, S100B, CNST, UBE2C, ACSM1, ESYT3, FGL2, DRAM1, ENO2, OAF, UNC5B, SLC43A2, TP53I11, RAD51AP1, GRPEL1, EFHD2, HMGN1, CCR1, ZNF106, SMARCD3, CALHM2, AGA, DNTT, RGS12, EFEMP2, P4HB, PLIN2, TREM1, PRICKLE1, RAPGEF2, SLC25A19, TFAP4, NRIP1, THBS4, TSPOAP1, ARVCF, C7, KIF1B, GDI2, INAVA, ADORA2A, RASSF4, DNAJC5, SLCO1B3, DENND1A, ABCC1, SLC4A8, KAZALD1, ARHGAP27, LOC102724971, SPTBN1, UGGT2, JHY, CD96, GALNT6, ACVR1B, PLCB1, TMEM163, ANG, TPST2, MT-CO3, FNDC11, CD24, OR2L13, MASTL, ACSS1, F2RL1, FYN, HES1, KIAA0586, CBX2, CSTA, PDXK, CLEC12A, CKAP2, ZNF300, MSR1, GUCY1A1, H2AC4, CCDC32, ANLN, SIRPA, CLEC7A, BIN2, ENPP2, TDRKH, CISH, DBNDD1, DNMT3B, AMOTL2, PDGFD, TMEM170B, MS4A6A, BUB3, FBP1, GPR132, CD86, TSPAN15, LGR6, NHSL2, JAM3, PTGDR2, TIFAB, CNN2, SLC46A2, ASAP2, SPATA18, FCN2, TLR7, GTF2A1, SDSL, KNSTRN, ADAM8, DYRK3, TNK1, PLA2G15, SCGB3A1, H3C2, FAM13A, CD101, GK, FCER1G, NNMT, UCP2, NHSL3, MYLK4, LCK, KIF5B, ACTR3C, DOP1B, TMEM200A, CD4, PSD3, SYNE1, HDAC11, GUSB, PADI1, FXYD3, SPCS3, ARPC2, EHD2, COL5A1, CLEC4A, CDKN3, FAM151B, SNX22, NFATC2, DDAH1, AEBP1, NHLRC4, DOK4, CPVL, SGO1, WDR31, DHRSX, CACNA2D3, ANKEF1, COL24A1, NDFIP2, P2RY6, HIP1R, SLC15A2, PPP1R14C, POC1A, KIF20B, PARL, SUCO, BACH2, NR5A1, AP1S3, HK1, CYP27A1, PRICKLE2, TXNRD3, ADCY9, S100P, HEMGN, JPH4, AGMO, H2AC14, NPM2, MYL12A, B3GNT7, CD70, ADGRE3, CD79B, HHAT, RGS3, GLIPR2, NCF1, CHI3L1, TNFAIP6, GAS2, INIP, C1orf226, MAP7D2, NETO2, SLC9C1, EEIG1, IL9R, PAK1, HMGB2, SERPINB10, IL13RA1, HSD17B14, AMIGO2, DGKE, VNN1, C1orf162, SH3RF3, PSORS1C1, TAX1BP1, PDE9A, NPDC1, MEX3B, TNFSF10, ANKDD1A, SFMBT1, CFD, CKAP5, FAM20C, HLA-DQA1, MCUB, PHF19, CLEC4G, HAGHL, PTK7, SMPD2, ERGIC1, PREX2, VWA1, TRIM3, ITSN1, CFAP161, H1-1, STK17A, IL18R1, CLEC5A, CCDC24, FAM89A, GRINA, RXFP2, SHFL, DDAH2, STAMBPL1, APAF1, FHIP2B, NACAD, BAZ1A, MAST1, LONRF3, PTCRA, ERP29, ATP8B3, JCHAIN, PRR11, BTG1, EGLN3, MYOZ3, TOM1, BNIP3L, VWCE, AIM2, LGALS3, IL12A, ROPN1L, TRAF3IP2, SNAI3, L3HYPDH, ERLIN1, ST6GALNAC4, EFCC1, RAG1, LRG1, SEPTIN1, ZDHHC15, TMEM176B, UNC5CL, HCAR2, AQP9, GGNBP2, MTFR2, PALLD, ZNF528, CX3CR1, CTSS, FKBP9, DNM1, ENTPD1, CEP85L, DAPK1, LPO, ABCB9, CENPM, SLC7A11, SERPING1, CEACAM1, ELOVL3, FYB1, PHOSPHO1, CACNB3, CILK1, GZMH, KCNH3, DTX4, CCNA1, PCLAF, ATP6V0B, CDC25C, IKBIP, KANK2, LRRC74B, ENOX1, ATP13A2, SORBS3, CKS2, PDZRN4, CENPF, INSYN2A, NKAIN2, ZBTB8A, GCA, ARHGAP5, TMSB15A, CEP68, YTHDF1, SLC8A1, HDAC7, PIGU, HMOX1, ITGA7, PHACTR3, NTN1, IL17RC, MAP3K21, INCENP, CCNB2, PLAC8, PROB1, EVI2B, TMEM150B, SERPINH1, RAG2, CIMAP1B, EDEM3, MS4A4E, GZMB, CDCA5, CMTM1, OR2T8, GSTM2, SPON1, GIMAP7, UPB1, KPNA2, LGALS2, ACTG1, MMP28, TMEM221, PRTN3, UPP1, RBPJ, ITPRIPL1, SPATA13, SCPEP1, PMAIP1, PYGM, MCTP2, ALDH1A1, PEX6, SCN2A, KIF23, LMO1, ZNF727, DEXI, CDH4, TESPA1, DEPDC1B, TRPS1, ADGRG3, PIWIL4, BEX1, MYH2, SNX30, CD68, RAB27A, CYBB, CWC27, APLP2, NOL4L, SLFN12, ZNF30, WNT10B, SEMA3A, CST3, C6orf141, DYNC1LI1, BIRC5, IRGM, SLC1A3, CENPP, GNLY, FLI1, TMEM255A, SLC24A3, GPI, KIF20A, GIMAP6, KIF4A, SLC36A4, SCUBE1, APLF, SMIM35, MORN2, DDTL, CERS4, GRAP, STBD1, EPYC, OSMR, CLEC4C, TRERF1, NTRK3, GLP1R, PTAFR, GALM, P2RY13, TMC8, HSPA4L, SLC7A7, ELN, MEST, VEGFC, TGFBI, CPAP, TET2, SIGLEC9, ANKRD65, SKA3, CPQ, SRPK1, LRRN2, PLAUR, COTL1, POGLUT2, H3C11, RNASE1, LY6E, ASGR2, MLLT11, CEBPD, ARHGEF3, ZBTB18, MCEMP1, ZNF251, TNFSF8, B4GALT5, DIPK1B, AGBL2, TMEM176A, TSPAN7, RCN1, TNNT1, ROBO3, SACK1D, C5AR1, DYNAP, NR1D1, CCDC18, SCHIP1, GRM4, CPM, OIP5, TROAP, SMCO4, MT1X, FUT4, F3, ZNF683, OBSCN, JUP, SNX18, G0S2, RUMY1, MRAS, DISC1, CD79A, STAT4, PTPRJ, ORM1, HERPUD1, HNRNPA2B1, CTSA, COBLL1, DHRS9, RAB11FIP1, ISYNA1, KHDRBS2, TNC, FBXO5, MIXL1, H4C3, NLRP2, RABGAP1, C3AR1, CXCL3, MBD4, FRY, USP6NL, PCED1A, FCER2, FCAR, SGSH, CERKL, LYST, ZNF792, SP140, BRI3BP, EGF, MARCKS, ADCY6, NCAPG, KCNIP1, ZNF496, RGCC, NEK5, CCDC70, SLC52A3, GPRC5C, RALGDS, CHD7, CDH1, RBPMS, SACK1H, HMMR, PDK4, LAMA3, ASL, RUMY3, SPEG, TMEM51, SLC44A1, MYLK2, KIF6, NYNRIN, HEXA, DYTN, GRN, TOP2A, HS6ST1, PLK1, MEF2C, TP63, APOBEC3B, CHST15, JPT1, F2R, CYCS, HCAR3, ENTREP2, CXCR4, PIK3C2B, TGM3, CTSH, TNFRSF4, MPHOSPH10, MGAT4A, PADI2, CPD, CENPV, SMCHD1, SIRPB2, TNFRSF18, ZNF608, IDO1, DEFB1, ARHGAP25, ZNF446, SEMA7A, SYNCRIP, LINGO2, CNIH4, RAB32, CD1E, ASCL2, ABR, LRRK2, PRR5, EGR3, ESAM, MPI, PRR5L, FOXO3, CSN1S1, TMEM273, ZNF354A, RFX8, F5, PAQR5, STAP2, SPMIP7, GRIP1, CENPE, SLC2A4, SHOC1, PDK2, S100A10, FAM171A2, UFL1, KCNK17, RASGRP3, NUSAP1, CDCA8, SESN1, CNNM1, APOBR, CD302, S100A11, KIF22, SLC4A10, IRX3, FCGR1A, HSPG2, GIPC3, GRAMD1C, MTMR11, CMTM2, PGAM1, RASAL1, MAP1A, PBK, PARM1, ABLIM1, ARPC5, HPD, CD34, BCAM, PGF, CIP2A, GNAI1, ESPL1, NEGR1, CERS1, CCR9, RBKS, GIT1, TNFAIP8, BAG3, TRMT10A, PTMS, DDHD2, PTPRM, FRMD4B, BHLHE41, RNASEH2C, PANK1, HCK, CDC20, GNA15, KCTD12, TNFSF4, LTB, AP1S2, TAS2R30, SNED1, MUC1, SPC25, OXER1, TNFRSF8, SYTL4, NCR3, MTX1, VRK1, PRLR, ETNK2, TNS1, RAB26, QSOX1, PLCB4, AIF1L, LILRB4, SOCS2, LAPTM4B, FPR1, IFNGR2, LSAMP, KCNIP2, SACK1G, ZFPM2, ADAMTS2, ASRGL1, SLC39A11, HDAC5, RHBDF1, CD1C, KCNK16, DCDC2C, GOLT1A, N4BP3, ELK3, RND1, ESCO2, MFAP2, RHOBTB2, CKM, MITF, ATP23, CPPED1, PROM1, SPPL2A, C20orf203, MREG, RBM41, AURKB, MT1E, MXD1, CEP43, CDH9, CKAP2L, CCR2, CTSG, CEP41, RASGEF1C, CAST, SCIMP, HNRNPA3, NEIL2, CXXC5, RAB38, MDFI, RARB, SH2D2A, TENM1, PIF1, CLIP4, LAMP3, NANOS3, SHF, DDOST, LRRC26, INPP4B, TASL, SMAD1, PLEKHA5, CLEC12B, ERP44, ACE, UBE2T, RIMKLB, GPR65, MS4A14, CALCRL, ROBO4, INKA1, HPDL, HPGDS, ZNF503, CROCC, PTPRO, TLE4, SLC37A1, ZNF583, PPA2, RASGRP1, RAB4B, CD244, REM1, MT1G, PROC, CEBPE, ORAI3, AKAP3, CLEC17A, MAP3K7CL, ACTB, PTPRD, THBS1, KCTD17, GPR33, SAMD14, TBXA2R, FXR1, STMN3, BMERB1, PPP1R27, ACOX2, ATG9B, TRIM2, RPS6KL1, ATG3, CMA1, AZI2, TSLP, SPG7, ZNF714, CD46, TGIF1, HNMT, AGTPBP1, NAB1, SPINT2, EVI5, NXF3, ADA2, TUBB6, HES4, GPR34, PIEZO2, SLC49A4, EEF2K, CDCP1, BCL6, MS4A7, MYOF, UVRAG, GMPPB, HK3, MT1F, QPCT, DSC2, KNL1, HOPX, GLI2, ADGRE1, TNIP1, PTPN6, SERPINB8, AADAT, UBA7, ABCD2, PMM1, ACP6, HHEX, OLIG1, IQGAP1, NPR2, VTI1B, KLHL33, DEFA4, CYB561, BCR, SLC37A3, CDCA3, ZSCAN18, CCL1, HVCN1, STARD9, KYNU, TBKBP1, PHLDB2, ENG, IL17RA, TLE1, ADGRE2, TLR8, CAVIN1, RBP4, C2CD2, MROH1, EIF5A2, SPMIP8, IPCEF1, MICAL3, RASAL3, TFPI, TRIM10, OPTN, HOXA10, ENPP7, SEPTIN6, PRKCH, PDLIM2, PPFIBP1, SEMA4A, FNDC3B, CNOT12, CD83, RTN1, ADAP1, DNAJB11, SIDT1, CD1D, WNT7B, MAST4, MOV10, ME1, COLQ, PANK2, SLAMF7, SLC25A42, PRC1, CYRIA, TYROBP, SLC27A1, IDS, SALL4, FGF14, MCOLN2, ATP8B2, MND1, CDK1, PLCH1, LYN, AOAH, SLC10A2, SYNJ2, AMOT, SERINC2, PXN, RASGEF1B, H2BC17, SCN4A, TRAK1, ELANE, BTN3A2, MPEG1, SLC8A3, SHANK3, LRPAP1, CFAP210, CCDC77, TCF4, CACNA1D, ADIPOR2, GAS2L3, OVGP1, CAVIN3, BACE2, LMNA, SLC31A2, ATP6V1E1, ANXA5, NLRC3, GASK1B, SPACA9, PIP5K1C, ROS1, ADGRG1, RNASE2, SH3TC1, ACP3, MLEC, TSPAN33, SMC2, KCNS3, SOWAHD, CYTH4, SYNGR1, LDLRAD4, ZNF2, HERC5, CD84, TNFRSF12A, NCBP3, CAPN11, HPGD, ZBED2, LACTB, S100A9, TMED10, CD109, H2AZ1, H2AC13, GPC3, JAKMIP2, CD22, PKIB, MARCHF1, VSTM1, KCNA3, ADAMTS10, CDCA2, GIPR, ANGPT1, ZNF875, SERPINA1, DENND10, KCNE1, CDK18, CMBL, ID3, ANKRD18A, SAMHD1, MPO, ARL2, PARP15, MYORG, RAPGEF5, BCL2L10, KSR1, PGP, BCL2L12, ECT2, POLR2K, FUT1, COLEC11, C6orf52, ZNF226, GALNT3, PLS1, MSRB1, ZDHHC3, DIAPH3, SIGLEC1, GNA14, IQGAP3, GBP4, REEP5, ITK, CXCL6, ABCG1, MS4A4A, CA2, ADAP2, DBF4, SPARC, CENPI, S100A8, LRBA, SCAI, KIF18A, DENND1B, SPC24, CCDC102A, TMEM184A, DDX39A, DOK3, SIGLEC11, SCN4B, CARD11, ERBIN, SYT11, CRACR2B, OR52K1, CRTAM, MED8, HTR1F, BIN1, SKA1, SULT1C4, CAPSL, ENAM, PROSER2, TREH, SCARF1, DPEP1, RFTN1, CH25H, ZMAT4, CALCOCO2, AP5B1, AZU1, NUF2, ALS2CL, SLC26A8, PGK1, IL4I1, ALAS1, UPK3A, RNASE3, ABI2, AKR1C3, SCUBE2, CLTCL1, SYTL3, TPMT, MPIG6B, EGFL7, ACBD4, NMUR1, MAP7, FAM81A, DPH1, ZNF334, DOCK1, XKR3, CCNB1, ACVR1, PM20D1, DNAI2, H3C3, IL2RA, LCE3E, TMEM272, PTPDC1, PDE3B, RNF149, EAF2, NAIP, CCDC187, CD276, PEAR1, SPRY1, CDKN2A, GASK1A, SMIM14, ST7, COXFA4L3, SERPINB6, CENPU, PIK3R3, KLHL4, HLA-DQB1, PAQR6, NLRC4, TMSB4X, SLPI, GRPR, CORO6, SLC60A1, SRSF8, ABCB4, YWHAH, GXYLT2, ADORA2B, KIF2C, CLEC10A, RTN4IP1, GPSM1, H4C5, CXCL16, PLA2G7, B4GALT6, SCLT1, CD19, TTLL10, P2RY2, CPSF3, VWF, TCN1, FAT3, HLA-DRA, LGR5, NDRG1, PRSS2, LPIN1, SLC28A3, MERTK, PGLYRP2, RHOU, TOR2A, TNFSF9, ITGB8, ATPSCKMT, MN1, TGM5, XRCC4, LY86, AAK1, FRMD3, BLK, CDKL1, CIB2, NEK2, CCR5, MUC4, HLA-DQA2, PLD1, CEACAM6, PRKD2, BASP1, IRF1, HSP90B1, RNF175, TST, SIGLEC7, TMIE, AQP10, ERVFRD-1, CTNNAL1, PRKCB, HIPK2, SRGN, SHTN1, ARHGEF39, HNRNPLL, CDH5, NECTIN2, ETS2, C1orf115, CHEK2, NEIL3, DNASE2, GPR18, CD300LB, SCN9A, SDCBP, NIF3L1, CCNA2, GRIA4, TRIM15, DGAT2, DOCK3, ITM2A, CHIC1, TMEM184B, EFNB2, SPAG4, CCDC148, RGS16, FCGR3A, UMODL1, ACER3, CEL, TMPRSS2, GCSAML, MFSD1, RMDN1, IL15, KLRF2, F13A1, HTR2A, DMXL2, MACROD1, GPR160, ARHGAP24, ZNF71, CLCF1, PEAK3, ERG, FAM124B, CCT8, ZFYVE19, DNAJC13, DHRS12, RHPN1, MMP11, PLBD1, CFH, ZNF423, AK2, FBXO43, KIFC1, COL9A2, PRDX1, ANXA9, FAM234A, SH3BP5, CEP128, LILRB3, TLCD3A, PLEKHF1, PTP4A3, ASPM, MRPS22, CYP2U1, STYK1, CXCL2, CDKN2C, CYSTM1, AASS, HBB, VIM, E2F5, BAALC, GRAMD1A, ARHGAP31, ANXA6, PHYKPL, HAT1, FH, SYT8, PLEK, GMPPA, ANXA3, SGO2, KIF14, FEZ1, HTR7, GNPDA1, CES1, DUSP5, CD55, ARHGAP11B, IGFBP7, WARS1, CCDC150, ORC6, FGR, SLC49A3, BANP, FGF10, SV2A, SGK1, GALNT2, FANCB, CHRNA6, KLHL21, XG, NAGK, SYT17, RHOH, SEC63, VPS37B, DEGS1, MYZAP, SERPINB2, MELK, PILRA, GPR146, KDELR2, ARMCX1, MTARC1, TOX, SLC5A9, GTSE1, FGD2, CHN2, SRP72, BCAT1, RAPGEF3, DRC9, TIMP4, PPM1F, GPR82, WRNIP1, RNASE6, SCN1B, SIRPB1, IL24, NUCB2, CDKN2B, CCNF, CCL5, CLIP2, EFNA1, NKG7, FCMR, SULF2, CEP70, CKS1B, CD207, TRO, BUB1, PXK, SLC36A1, AURKA, ATP9A, HP, KIF18B, RGS2, AFAP1L2, CARMIL2, VEPH1, CSRNP1, ZNF586, TSPAN5, CHD2, TANC1, CENPK, ACOT11, IRF8, CD7, SLA2, BCL2L1, ACRBP, ZC3H3, MAS1, CD200, HOMER3, FAM219B, HPCAL1, NECAP2, TCF7L2, FAM107B, CLDN10, SLC16A13, C3orf80, CCL22, VCAN, SERPINB9, ACAT1, SLC17A3, PALM2AKAP2, PCBD2, CD200R1, ZWINT, TNFRSF25, NDC80, ZDHHC12, TSPAN13, TUBB4B, ANXA2, DGKA, SLC35G2, TIGAR, SH2D1B, CACNG4, VIPR1, BCL3, ACKR3, CAMSAP2, SH3BP4, THEM6, CENPA, C1QA, ULBP3, ZNF462, ADRB2, BUB1B, SULT1B1, GDPD4, ARHGAP22, IL12RB1, ADHFE1, HJURP, MKI67, EMP3, P2RX7, CYFIP2, CPNE7, NUAK2, AHNAK, ACSBG1, GFI1B, ADRB1, TMEM268, ITGA6, APPL2, GH1, LOX, CFAP119, CDK2AP2, HAL, NCAPH, BCL7A, NPR3, MR1, WASF1, FSCN1, TSC22D1, TTK, AFF2, ATG7, TSPAN2, LHX6, MTCH2, CCDC175, RGS9, TP53INP2, NHERF1, CD164, AKT3, CNBD1, SOCS1, MYCBP, TMEM67, PHETA1, CCL24, CLEC14A, CTSV, MZB1, BMP2, MNDA, EREG, TSPAN17, PTPN7, CD3E, XIRP2, TTC24, PIERCE1, UST, MAPKBP1, ITGA4, TSPAN6, FGF16, MMRN1, TLR2, STEEP1, TYMP, DNAJC18, S1PR3, LAYN, NEBL, FILIP1L, USP16, CCR6, SLC22A15, CST7, MSI2, PI4K2A, SLC22A4, HES6, MICU3, GPR183, EIF3A, MAG, TTC36, IFNGR1, RAI14, RABGGTA, ZBTB46, GNA12, CD82
Column: 41467_2023_36969_MOESM7_ESM.xlsx-LvsH-Gene
Caption: sorting the highest and lowest 15–20% GFP-expressing populations, respectively (Supplementary Fig. 4A, Supplementary Data **3**)  Supplementary Data 3

Genes (684): MICAL1, SLC12A6, UST, CAPSL, TUBB1, SPTA1, PROS1, IGFBP6, MTSS1, PRR33, TSPOAP1, SPOUT1, RASSF6, MYL9, ZBTB7C, RALGPS1, LMO4, MS4A6A, TRPV2, SORL1, ZBTB7B, RNASE1, ITGAX, ACTR1A, NINJ2, IFITM3, PTGER2, PPA1, HBD, MECR, MRPL39, MOB1B, ITGB5, PHGDH, ACTG2, NDFIP2, TRIB2, COQ9, HNMT, TAL1, CXCL2, C22orf15, GUCY1B1, NFKBIB, CHPF, RAB31, KLF11, LMCD1, PNPLA7, MPP7, SLC25A20, SIPA1L1, B3GNT8, MYL4, ST3GAL1, SLC18A1, RTN4R, MS4A7, DLX1, RND1, FOSB, LPL, VPS37B, KPTN, MED12L, TNF, STXBP5, GPR137B, RELB, TMEM177, STIM1, POLD2, CXCL12, TM6SF1, KRABD2, PDZD8, RRN3, CAV2, DIRAS3, TNFAIP6, SLC9A9, WNT10A, CAVIN1, ACSL4, UCK2, ELL2, TIGD5, CREB3L3, MFAP4, SDS, WFIKKN2, PBXIP1, TM4SF1, CD276, ZMYND10, PIP5K1B, SYNPO, RXFP1, CFAP161, RAB32, FKBP9, PDLIM7, SIGIRR, CCDC74A, CEACAM4, ARRDC1, SERPINB2, PEMT, SCPEP1, WNT11, ADRB1, FAXDC2, FBXO9, PTGER4, MPO, AMN, KLHDC8B, PRSS57, FOXC1, GYPE, CLEC9A, PRG2, NR4A3, PTGS2, FICD, TWF2, SLC44A2, RTN2, GGT5, POTEF, DUSP1, VWA5A, GPRIN3, SNED1, HRH2, RGS16, DLC1, ACTL10, TMEM11, IGSF9, MMRN1, FARSA, MESD, VCAM1, LIMS1, CLEC1B, PF4, SGPP1, CD36, IFT38, VWA7, H3-5, FGFRL1, TACC1, IL4I1, RGL1, MYOZ3, AK5, PTGR1, MRPL45, BMAL1, RASA1, GLCCI1, MYEOV, CKB, GAL, DUSP11, MICAL2, DNAJB2, VPREB3, PPARG, VCL, PSRC1, AKR1B1, PGM2L1, UBL7, POTEE, CSF2RA, CD40LG, FILIP1L, GDF11, PIEZO2, SLC35F2, SYNGR1, MAPRE2, PDCD4, MOK, KYNU, DEFB1, MEF2C, LTB, TAFA2, TTC7B, ZNF576, CYTH3, NAA20, ABCC4, DNTT, PFKM, ECE1, ZNF414, TWSG1, SLA, RAPGEF2, NPL, GP9, HDC, GATM, MTERF1, IL7, MATN4, RIPOR3, EBI3, DDX3Y, PPM1A, PDLIM5, C1orf141, HBG2, KCNH2, C1QTNF4, ACP5, GPR88, PROM1, AXL, RAB7B, RBPJ, ATP7A, S100B, ENPP2, MRPS9, CRYZL1, TAX1BP1, LOX, CELA1, NINJ1, DDX55, MGST1, SPON2, HBB, CACNA1C, TEX2, LCP2, MYH10, UMODL1, RAB6B, BCL6B, TOP1MT, EXT1, RPL10L, QTGAL, TRUB2, AKAP12, CCND1, CYP7B1, FOS, CNST, CYBB, COX18, CSF1, RHOB, DENND6B, TTC27, LGALS12, MAFB, ROPN1L, SPNS3, TNFAIP3, DCTPP1, ITGB3, CSF1R, SLC2A4RG, PLPPR3, VWF, AHR, SLC17A2, KCNA3, ERG28, SELENOP, ZNF875, FFAR4, SUN1, JUN, ATP2C1, MVK, BAIAP2L1, IDS, PRSS2, STRIP2, ATPAF2, NDFIP1, ENAM, TP53INP1, PLAU, STAT3, TGM5, FPR3, PTGS1, MMP14, TRIB1, ENOX1, NRIP1, UCMA, PIK3CB, THEMIS2, IGFBP7, FAM47E, GJA4, ABHD2, AGXT, PTK2, NANS, TRIM16, ZC3HAV1, PPP1R15A, HGD, ZFP36, ERN1, ATP6V0A1, KEL, CD40, OAZ3, BASP1, RPEL1, AQP10, SFXN4, TUBB2A, MINPP1, LRG1, DUSP6, THOC6, NTNG2, LYNX1, PRSS36, ATP6V0D2, DCPS, GFI1B, NR4A2, EVI2B, TOX, RUFY1, CD84, ELOVL7, GALT, HBA1, TEAD4, CSF3R, EHD4, GNAI1, CTTNBP2NL, HYLS1, COL5A2, SERPINA1, PIK3R6, ABHD4, GCLM, EREG, CXCL8, SOD2, UBR1, C8orf82, FAH, CRAT, ZNF622, CFP, NACC2, DPP4, NCF1, LRP12, ATP6V0A2, ZNF385C, CNRIP1, GPT2, LEPROT, HCAR2, KLF4, LGMN, ITFG2, EGR1, TSPAN13, TSC22D3, HSPA6, ESAM, MB21D2, CAMK2D, HEMGN, MRPL15, TRPC4, SERPINE2, HMOX1, CLNS1A, TEC, MFSD2B, CAMK1, ZER1, LRRC4, EXOC3L4, ZFP36L1, LY6G6C, PLEK, ADGRE3, PPARD, SUSD3, GPR35, CRYGN, EIF1AY, SPP1, GATA1, TTC22, SLC5A10, LITAF, PLBD1, C1orf226, FZD6, SNTA1, FDFT1, CRTC1, FKBP1B, PLXNC1, TP73, TOR3A, SPECC1, NEGR1, COL18A1, EPOR, KLF1, OSER1, HBA2, USP2, RPUSD3, FEV, LRRFIP2, CDKN1A, BTG1, KALRN, GPR171, GMPR, DNTTIP1, EMCN, DCAF6, EVA1B, CTSL, CA5B, RIBC1, NAALADL1, ARFGAP3, H1-0, SNORC, GYPB, RHOC, IL6ST, ARL5C, CLDN10, DTD1, PHACTR3, ADRA2A, JCAD, NAA11, FRY, MAP3K5, IGFBP2, IL13RA1, CITED2, SELENOM, INSIG1, LAT, TMCC2, TEK, RUVBL2, MAPK7, ADAMTSL4, PIK3IP1, CD2, CPA3, RFX8, ATF3, ACADL, RXFP2, CR1L, ETV5, LY96, ARHGEF12, IL15RA, ACKR1, UBE2M, RABEPK, CLEC11A, FAM180B, SERPINE1, OSTM1, SELP, TBC1D31, POTEI, DCAF5, STXBP6, OPTN, PPP1R16B, TNIK, ORAI3, EIF4G3, PROSER3, NFKBIZ, KRT17, RAP1GAP2, KLHL13, CAVIN2, GP1BA, STX11, TNFRSF12A, SMNDC1, SLC2A3, ALDH1A1, UBASH3A, EDARADD, ID3, VSIG10, POLR1C, SPON1, TUBA1A, ST3GAL4, TLE1, VIM, PER3, CHCHD7, GDF15, SLC2A5, TPM1, SCGB3A1, SLC25A4, SELL, HSH2D, FRRS1, TIMP3, PPBP, DYNLT5, XIRP2, TWNK, MBOAT2, SMIM1, IKBKE, S100A10, TREX2, DNAJC6, PLXDC2, FHL2, OSBPL3, IL18R1, CHAC1, NACAD, ZCCHC24, MDFI, SPX, ETV4, LRRC32, MARCKSL1, ST6GALNAC1, BPIFB3, COL9A2, ANK1, ARHGAP6, SYT11, FCGR2A, IRF9, GLOD5, XK, OSBP2, FCER1A, NPW, CITED4, VPREB1, SNAI3, FUT7, RNF11, IL21R, AKAP19, THBD, SLC41A3, MCL1, TXNDC12, KLF6, ST8SIA6, RGS1, SLC9B1, PIR, SSX2IP, BLOC1S3, RBPMS2, INPP4B, IGLL1, BTG2, DDX5, ITGA2B, PGGHG, GATA5, HNRNPM, HMOX2, ARL15, AMMECR1, ZNF821, NFKB2, SKIDA1, LMNTD2, ZMYND8, TESMIN, C6orf89, GGT7, KIFC3, CSRNP1, C7, ANGPT2, BMP2K, SLC61A1, IGFBP4, TGM2, KCNE3, IL33R, TRIP10, PRKAR2B, ADSS1, IL7R, APOLD1, ADGRB1, SH3BP5, ACTA1, CXCL10, RAG2, PRAM1, F2R, SERPINB9, ACAT1, IQCK, ANKS6, KY, QPCT, TFAP4, LCN2, BEND5, WIPI1, LMNA, FADS3, SIGLEC10, ABCC5, PSAT1, WDR18, RAB20, MYBPH, RHAG, DNM3, CEBPA, SELPLG, RGS18, RAB3IL1, ANXA3, CLEC4D, P2RY14, MAGIX, FBN1, RAB8B, CCDC50, TESPA1, RPUSD2, PSTPIP2, EHD3, TMT1B, THBS1, CA1, RARB, PAPSS2, GPR85, PCED1B, CDC123, KLF2, MLXIPL, LYRM1, TNFSF13, CLMB, SESN2, CASP10, AMD1, SQOR, IFI44L, PIM2, BANK1, CLEC7A, ENTPD1
Column: 41467_2023_36969_MOESM7_ESM.xlsx-TLvsCL-Gene
Caption: sorting the highest and lowest 15–20% GFP-expressing populations, respectively (Supplementary Fig. 4A, Supplementary Data **3**)  Supplementary Data 3

Genes (22): MSI2, ITM2C, MAP1A, AKR1C3, CNST, GUCY1A1, LY6E, CD82, EGFL7, ANGPT1, DDAH2, TCF4, MZB1, CD164, ORAI1, SEPTIN6, SSBP2, CXXC5, TSC22D1, GNA15, ADGRG1, ITM2A
Column: 41467_2023_36969_MOESM7_ESM.xlsx-refinedLvsH-Refined_miR-126high_blast_gene_expression_signature_for_survival_analysis
Caption: sorting the highest and lowest 15–20% GFP-expressing populations, respectively (Supplementary Fig. 4A, Supplementary Data **3**)  Supplementary Data 3

Genes (302): SLC50A1, ELANE, SRSF5, IQGAP2, PIM1, ARL4C, PLIN2, CFD, SLC44A1, ODF2L, RNASE2, CEBPD, EIF4A2, ORAI1, IL18, TPM4, GCSAML, INKA1, RTN4, TMPO, HMGB1, CTSZ, CAP1, NPR3, S100A8, MBOAT7, TSC22D3, PLP2, LCP1, NAMPT, PCMTD1, RPL37A, ANP32E, MEF2C, CSTA, FERMT3, AKR1C3, NDFIP1, CNST, CD53, PTMA, S100A10, HCST, BIN1, YPEL5, ADD1, ANGPT1, ANXA1, EMP3, EIF1, ISCU, PTP4A3, PCNA, ITM2A, PLAC8, LGALS3BP, CLEC11A, CLIC1, SOX4, CD79B, PIK3R1, HSPA8, C1orf162, VCAN, KRT18, MAMDC2, SCPEP1, MT2A, MPO, JAML, CPVL, CXCR4, LY6E, IL3RA, N4BP2L2, EGFL7, MAP7, CTSC, IGFBP7, CALR, S100A9, LTB, TUBA1A, PRMT2, HOMER3, EMB, H2AZ2, CD99, LYZ, HSP90B1, LPIN1, TUBA1B, ADGRE5, ZEB2, NICOL1, JCHAIN, RPL27A, SKP1, TALDO1, SERPINB1, KLF13, ANXA6, RPS11, ADA, TGFB1, KRAS, SLC25A37, RPL22, DUT, SEPTIN6, DDIT4, AGTRAP, NRIP1, DNAJC1, MRPL33, CRIP1, SMC4, CD74, RSRP1, PLPPR3, TMSB4X, FCER1G, AZU1, RAB13, KLF2, AP2S1, LMNA, DDAH2, SLC38A1, CTSG, PCLAF, SRGN, DUSP6, HIP1, PBXIP1, S1PR4, MYL12A, H2AC6, CLEC12A, CARD19, ARL6IP5, PNISR, BCL11A, DMXL2, BEX4, CD82, RFLNB, ACAP1, ITM2B, AHNAK, CIRBP, YPEL3, UQCRH, POLE4, DENND6B, RPLP2, LYST, ARHGAP25, GLIPR2, CAMK1D, MGST3, HSD17B11, LIMS1, TBCC, RPL35, PFKP, NCF1, CTSW, LDHA, TCF4, GUCY1A1, IDS, LYRM1, MS4A6A, PSAP, HLA-DMA, CXXC5, TPM3, IGLL1, BLVRB, MYB, MZB1, TIMP1, RPL36A, CD69, HOPX, S100A11, GLIPR1, STK4, LGALS1, TMEM59, SMIM3, APLP2, MANF, COMMD7, SSBP2, CD9, SH3BGRL3, HMGN2, UBA52, CAPG, GSN, PRDX5, SFXN3, NASP, FAM107B, TAF7, SPINK2, ERGIC1, LUC7L3, MAP1A, ITM2C, CCNI, FYB1, SUCNR1, HHEX, KLF3, SAT1, MNDA, TRAF5, CD52, TNFSF13B, TYMP, ANXA7, S100Z, SVIL, FTL, MYADM, S100A4, SYTL1, PDLIM1, LRRFIP1, CEBPB, RPS27L, TFPI, MCM7, TWF2, LMNB1, CD34, NAA38, DNMT1, IL2RG, RPL23, ICAM3, TSTD1, CCS, AREG, MPG, STMN1, ANXA2, ATP5MJ, RABAC1, RPS20, PMAIP1, RPS16, FABP5, VSIR, HMGB2, SAMHD1, HLA-A, B2M, PLEK, ADAM28, SEPTIN11, P4HB, TAGLN2, TLE5, FGFR1OP2, IFI16, LSP1, RANBP1, ZFAND5, EID1, NFKBIZ, HLA-E, TSC22D1, STING1, CRBN, RNF125, DSTN, DDX17, SARAF, QPRT, TYMS, NBDY, KLF6, COTL1, TNFRSF4, BIN2, NABP1, CKLF, PPP1R18, VIM, NPDC1, H2AZ1, RHOA, GRN, TNFRSF18, CD47, FTH1, BTG1, CD164
Column: 41467_2023_36969_MOESM6_ESM.xlsx-NPM1_cl0_res_0_6-gene
Caption: To investigate intra-tumor heterogeneity, we merged all 4**2**  Supplementary Data 2

Genes (219): HLA-DMA, B2M, DUSP6, CTSS, ELANE, RNH1, S100A11, CARD16, ITM2B, S100A10, TUBB, FTH1, MYL6, TMSB4X, MT2A, HLA-DRB1, AKAP13, PLPPR3, ARPC5, GLIPR2, MNDA, HLA-C, CFP, CAP1, TENT5A, TLN1, CYTIP, NKG7, IRF2BP2, CALR, EVI2B, CEBPB, HLA-DRB5, RIPOR2, FNDC3B, TMPO, PRSS57, MEF2C, MYL12A, PTPRC, RPL31, HNRNPA1, HLA-DPA1, ARL6IP5, LSP1, SERPINB1, PLP2, CCND2, XBP1, THEMIS2, H1-3, TYMP, RAB32, ARID1B, AREG, RPL12, HMGB2, NPC2, CORO1A, PGAM1, MYH9, PSAP, EFHD2, BLOC1S1, BLVRB, PRKCB, MYC, JUN, GLIPR1, MARCKSL1, H3-3B, AIF1, GLUL, ZFP36, PECAM1, MGST1, CPA3, GNA15, PCNA, ANKRD28, LAPTM5, CTSD, CD52, PCLAF, TUBB4B, FKBP1A, HSPA5, ANXA2, GRN, TUBA1B, NUCB2, CD74, H2BC21, HCST, RPL34, MYB, ARPC3, GLRX, LMNA, ACTB, RASGRP3, TYROBP, DBI, LYZ, RPS17, LGALS1, S100A9, SH3BGRL3, RAC1, VSIR, PYCARD, CAST, CKS1B, EMP3, SELL, GPSM3, LYN, PLD3, CXCL8, MSI2, MPO, SMAP2, SAT1, ITGB2, CD68, ALOX5AP, BAHCC1, TMSB10, SPN, SELENOP, CST3, RGS10, FTL, NCOA7, DDIT4, TYMS, CSTB, RSL1D1, CALM1, TXNIP, SCPEP1, UCP2, FOSB, PRTN3, CYBA, HLA-DRA, H1-10, IGLL1, RPL36A, IER2, CFD, LST1, BRI3, LDHA, TGFB1, CXCR4, CAT, AP1S2, SOX4, CTSZ, S100A8, POLR1F, CDK6, TSPO, CASP1, ATP6V0E1, NCF1, FCER1G, RPL35A, COTL1, IQGAP1, HLA-DPB1, CD36, LCP1, HMGN2, HSH2D, GSN, ARRB2, S100A4, H2AZ1, DDX21, CKLF, MT-ND4L, HLA-DQB1, AZU1, EGR1, CLEC11A, SAMHD1, GATA2, CDKN2D, RHEX, CST7, C1orf162, CTSB, JAML, RPL7, GNAI2, SLC44A1, HLA-B, OAZ1, RFLNB, CD53, PABPC1, FOS, YBX3, PFN1, CFL1, CAPG, RPL39, TIMP1, RPS6, CCND3, AHNAK, S100A6, ARPC1B, RNASE2, RPL17, TAF1D, CD69
Column: 41467_2023_36969_MOESM6_ESM.xlsx-NPM1_cl1_res_0_6-gene
Caption: To investigate intra-tumor heterogeneity, we merged all 4**2**  Supplementary Data 2

Genes (468): CD37, ZBTB7A, CALR, GLIPR1, DDX39A, NME1, CIRBP, PRKDC, SUPT16H, ANP32B, PHPT1, SET, LYN, TFDP1, EZH2, ATAD5, CSTA, EXOSC8, HNRNPA3, IER2, GINS2, PPIA, CD63, BIRC5, SIVA1, ACTL6A, SVIP, HLA-DRA, DYNC2I2, POLD2, RRM1, BEX3, RABAC1, FANCI, CAPG, LRRFIP1, PTGES3, ANKRD13D, SMC1A, ANP32E, SNRPA1, MYO1G, YWHAZ, H3-3B, CPA3, CFP, TMPO, MYL12A, TNFSF13B, HPRT1, C1QBP, DSN1, MIS18A, CENPN, ACTB, TK1, H2AZ2, FUS, VIM, E2F1, ZYX, TKT, CD36, CENPX, ZNF22, SPCS2, ARL6IP5, CD53, ASPM, HNRNPR, C21orf58, IDH2, LYZ, FABP5, SMAP2, NUCLEOLIN, METTL26, GLIPR2, ARPC1B, S100A9, CRIP1, HNRNPD, CARD16, NDUFB11, RIF1, PPA1, NPM1, STMN1, ITGB3BP, PXMP2, MAD2L1, RPSA, CDT1, GPSM3, TRAF3IP3, SDCBP, CAP1, YEATS4, NFKBIZ, SRSF7, MNDA, H2AC6, MZT2B, SAT1, BLVRB, FMNL1, MCM5, CLEC11A, MTHFD1, PLD3, CD52, SH3BGRL3, HIRIP3, MMS22L, SNRPD3, STK17B, HMGB2, UBC, TNFAIP2, PCLAF, DCTPP1, CENPW, ASF1B, GMNN, NABP1, CENPF, ERH, MYO1F, DUSP6, CAST, DDX11, BRCA1, CDCA7, TPI1, HLA-DMA, GGCT, S100A11, HLA-C, GMPS, RFC1, FBL, CEBPB, ORC6, HOMER3, PAXX, MZT2A, CKS1B, S100A10, MRPS26, PECAM1, RPS16, FEN1, PRKCB, FTL, PTTG1, RSRP1, SMC4, ELANE, PRSS57, BRI3, IQGAP1, C12orf57, H4C3, CD74, TPX2, CDCA5, DDIT4, HMGN2, JUNB, CEP78, PSMC3, EIF4EBP1, COTL1, HLA-DPA1, RAN, RIPOR2, LMNA, DTYMK, RPA2, RNH1, KIF20B, DKC1, KIF11, DNMT1, HCST, TLN1, AZU1, DEK, PRSS21, H2AC20, HAUS1, MPO, S100A4, ASAH1, VMP1, PDIA6, PRTN3, RPA3, NUSAP1, HELLS, ALOX5AP, CCDC34, PSAP, RANBP1, NDFIP1, HPF1, H2AZ1, FYB1, WDR76, FLNA, TMSB4X, TYMS, CDCA7L, ECI1, MRPL11, MAGOHB, MND1, DHFR, PTPRE, MLEC, NCAPD3, POLE3, PRIM1, LSP1, NUDC, TUBB4B, S100A6, CTNNAL1, PPM1G, SERBP1, SMC2, MCL1, SLC2A4RG, C1orf162, HNRNPAB, NOP56, TIMP1, PDCD5, HMGA1, DNAJC9, PSMG1, AP1S2, NME4, H2BC21, TGFB1, ATAD2, PARP1, YPEL5, SNRNP25, CTSZ, MIDN, ITM2B, FDPS, RNF130, POLD3, TIMELESS, SSRP1, EIF4A2, SNRPB, LIG1, H1-4, ATF7IP2, PA2G4, ATP5MC3, TXNIP, SNRPD1, DUSP1, PRDX3, TMEM106C, CDK4, HMGB1, MDK, NASP, BTG1, P2RX1, ACYP1, MKI67, KNL1, PTMA, FAM111A, SRSF2, CHAF1A, TUBA1B, XRCC2, HNRNPM, PLAUR, SLBP, RPS5, SAMHD1, VSIR, XRCC5, HLA-A, IFNGR1, LSM3, HLA-DRB1, HSPD1, MCM2, CACYBP, ALYREF, KPNB1, FTH1, LYST, MCM4, DDX5, CLSPN, ITM2A, UHRF1, AHNAK, CENPU, ZEB2, RFC4, LSM4, SRP9, TOPBP1, RMI2, TYROBP, PEBP1, ANXA1, CCNL1, KLF2, CHEK1, PRDX4, TSPO, CTSD, NAP1L1, TRIM38, CKS2, DTL, CTSA, MCM7, LGALS1, TTF2, MGST1, HMGN1, FOS, MCM6, ZFP36, SMC3, KLF6, PTPN6, NUCB2, HSPE1, NFKBIA, USP1, UNG, NPW, LDHB, C12orf75, PPP1R15A, NSD2, RNASEH2C, UCP2, SUZ12, MNS1, CD99, LST1, PCNA, RPLP0, HACD3, TOP2A, FCER1G, ARHGAP30, CBX5, CENPK, SRSF10, SLC25A5, IGFBP2, EMP3, HNRNPA2B1, LMNB1, NAMPT, RRM2, HNRNPA1, CCT8, EIF1, DDX46, TUBA1A, CENPM, B2M, ADGRE5, MSH6, PAICS, CYTIP, TRIM28, CFLAR, CDKN3, TMSB10, RNASEH2B, ATP5MC1, EFHD2, AREG, RFC2, CHCHD2, CENPH, LRRCC1, VRK1, GGH, NUCKS1, CD44, DDB2, WSB1, HNRNPF, CTSS, RBBP7, HSP90AA1, BIN2, CORO1A, DDAH2, TMEM97, H2AC11, UBE2T, ITGB2, RAD51AP1, KIT, HMGN5, MYADM, PTPRC, IFT25, TUBB, NUDT1, CTSB, BRCA2, CST3, ZWINT, CD68, SLC2A3, SNRPF, PLIN2, ANXA2, SNRPG, KLHL23, TYMP, VASP, SNRPE, H1-5, SARAF, MBOAT7, HLA-DPB1, IGLL1, MCM3, LIMD2, GRN, THEMIS2, MYBL2, ZFAND5, MSH2, DUT, SPI1, HMGB3, HLA-DQB1, EVI2B, PNRC1, LCP1, H2AX, PSIP1, LAPTM5, PHGDH, HLA-E, LSM5, UQCC2, S100A8, CCDC167, SRSF3, SCPEP1, EEF1B2, AKAP13, NCF1, TSC22D3
Column: 41467_2023_36969_MOESM6_ESM.xlsx-NPM1_cl2_res_0_6-gene
Caption: To investigate intra-tumor heterogeneity, we merged all 4**2**  Supplementary Data 2

Genes (202): TMSB10, RPS3A, CD63, MYL12A, CEBPB, PTPRE, MT2A, THEMIS2, MYADM, PCLAF, S100A10, LGALS1, CD74, IMPDH2, LYZ, SAMHD1, KLF2, UBC, JUNB, MCL1, TUBA1B, ARPC5, RPL13, SPI1, PFN1, LYST, CTSZ, CALM1, EMP3, CFD, CTSS, RACK1, RPS5, TNFAIP2, BLVRB, SLC44A1, CAPG, ZFAND5, DMXL2, UCP2, FTL, FYB1, TFDP2, RPL31, MSI2, CXCR4, PLAC8, ACTB, NKG7, CAST, PCNA, BRI3, MZB1, HLA-DPA1, TMSB4X, HLA-DQB1, PSAP, RPS6, LDHB, CD36, HLA-DPB1, CFP, AP2S1, MYO1F, BLOC1S1, MYL6, RPL35A, OAZ1, RPL29, CTSG, CST3, AGTRAP, HLA-B, EIF3E, RPS3, CTSD, PGAM1, FAM107B, CDKN2D, LCP1, S100A6, RPL5, RPL15, B2M, CD68, P4HB, HMGB2, BTF3, AHNAK, PRSS57, KLF6, ARPC1B, CFL1, RPS27, RPS18, S100A4, RAC1, VMP1, IQGAP1, EFHD2, CORO1A, HSP90B1, HMGN2, PLIN2, RPS23, HLA-DRA, HMGB1, CEBPD, H2AZ1, CD53, RPL3, DUSP1, TSPO, LST1, COTL1, SAT1, APLP2, HLA-DRB1, S100A9, IER2, NPM1, METTL9, AP1S2, SPINK2, FOS, DBI, HSP90AB1, RPL12, BTG1, CSTA, RPS12, SCPEP1, FTH1, ITGB2, TUBB, ANXA2, NPC2, RPLP0, TIMP1, ZEB2, ZFP36, HSPA5, NACA, S100A11, RPS2, CTSB, MYH9, TUBB4B, TYMS, FCER1G, MNDA, RPL18A, RAB11FIP1, S100A8, DNMT1, C1orf162, CPVL, RPSA, SMIM24, ALOX5AP, NFKBIZ, JUN, VASP, STXBP2, TMPO, NCF1, GLIPR2, RNH1, DEK, TYROBP, RNASE2, TSC22D3, VSIR, AZU1, NAMPT, EMILIN2, FLNA, LAPTM5, GRN, RSL1D1, LMNA, HLA-C, TYMP, RPS4X, PLD3, DUSP6, SELENOP, FOSB, SRGN, RPS8, CYBA, RPL36, SERPINB1, CLEC12A, EEF1B2, PTPRC, RPL37, CSTB, EVI2B, HLA-DRB5, RPL10A, PLAUR
Column: 41467_2023_36969_MOESM6_ESM.xlsx-NPM1_cl3_res_0_6-gene
Caption: To investigate intra-tumor heterogeneity, we merged all 4**2**  Supplementary Data 2

Paper: PMC9995364 (part 3 of 6)
